Paper: PMC10844833 (part 1 of 6)
Source: Rummagene, which extracts columns of genes from supplementary tables. Genes are given as human symbols even where the study used another organism, and not in the table's order.

Column: mmc2.xlsx-Supplementary_Table_S1-Unnamed_2
Genes (2003): FAM234A PITPNA TPI1 CNP FJX1 WASHC4 PITRM1 NONO PLBD2 RAD23A RBM25 NDNF LFNG CLUH LCN2 PGAM1 DHX8 EPHA4 NSUN2 MAN2B2 JAG1 UCHL3 APOB DCTN1 B4GALT5 PSMC5 EIF3I PCYT2 NCKAP1 ALDH16A1 UBLCP1 UBE4B CTSF GOT1 CIAO1 HSPD1 POMGNT1 VPS33A B4GALT1 CTTN G6PD TATDN1 STAG2 TRIO MYO6 PTPA NUP205 INPP1 MMS19 ARCN1 NUP37 PTPN23 KATNAL2 VTA1 MRC2 SFPQ CENPF TOR1B PCDH7 TRMT1 TUBB2A COPS7B VMA22 PCM1 PSMD6 NOL6 PTBP1 WDR48 GNAI3 SEMA6B STXBP1 CCBE1 GRPEL1 PLOD3 ECPAS USO1 PAFAH1B2 PGF ECE1 ACAA2 AP2M1 PDLIM5 ULBP3 AP2A1 TPST1 NUP43 CNN2 PRKCSH HNRNPA0 FGFR1 RBBP7 PSME3 OSGEP SCFD2 HERC4 IGFBP4 NAGLU TKT RPL19 EML3 EIF4G2 TNFRSF10D F3 SHPK GNB4 NEK9 SLIT2 PEF1 ACTR1B BCL2L1 CSE1L ARRDC1 ACIN1 SLC25A3 CAD PLCG1 EIF4G1 PSAT1 AP2B1 OSBP JAKMIP1 USP5 ACTR2 ATP6AP2 IL6ST KTN1 PUF60 ACLY FAM91A1 PDCL3 PBDC1 CRKL PSMA3 NPTN TOP1 NUCLEOLIN PPAT SUMF1 DEK COPS6 PDGFC CORO1C RPA1 DOCK9 USP9Y SRP14 THBS2 CPQ EXOSC6 UTP20 FGFBP3 HYOU1 OAF ZC3HAV1 NAP1L4 IGFBP3 ARHGEF1 MAN1B1 DYNC1LI2 QSOX1 HSP90B1 FAT1 LOXL2 HPRT1 UPP1 SERPINE2 GRN FUBP1 EML4 NIT2 HLA-C NUCB2 CIAPIN1 DENR KYNU TUBB3 GNAI2 SDC4 ABCF1 SLC25A6 ZPR1 CLTC DDX42 PLXNB2 AP1G2 GPRC5A STXBP5 VPS45 MAP2K2 RPS25 LGMN NRDC TRMT5 FGA ILF2 QNG1 P3H1 RFTN1 MCM6 SRSF7 CCT7 CCT4 KLC1 ANKFY1 SMC2 PTPRJ HS3ST1 ACP1 RGMB GIPC1 HSPA4 TXNRD1 VPS37B RIC8A B4GALT3 DKK1 LTBP3 FTO FNTA MYG1 EXOSC7 CTSS UAP1 CST3 AGA DHX36 GAN TTC13 DYNC1H1 RAB6A VLDLR NOP2 GLMP ATP6V1E1 KRT18 RNPEP ANGPTL4 MTREX GSS EIF3D PPP5C GSTM3 SLC38A10 RIGI ST3GAL2 SMCO2 ILF3 VCL MB TBCB MAN2A1 CBR1 BSG QSOX2 FTL UNC45A PRMT1 SRRM2 CPT1A RPS19 CNDP2 TP53I3 BTD DNMT1 TPM4 LGALS3 USP15 DDX1 SHOC2 CAVIN1 UXS1 NIBAN1 GMPR2 GALM GALNT1 DDX39B VARS1 SEC23IP MANBA UBA3 PSME2 OLA1 CYFIP1 IDI1 GALNT4 NLE1 RPL8 MACROH2A1 BAIAP2 GALNT10 RBBP4 BAG3 ERVMER34-1 TCEA1 CUL1 CARS1 STX4 SEC23B ERO1A PLAUR NHLRC2 CUL4A CTSH SLC39A10 PSMC6 RRAS NAA15 IPO9 DYNC1I2 CFAP47 LAMP1 A2M CNOT9 RAE1 ADAMTS1 SSRP1 CUL2 CBX5 AKR1C1 CHORDC1 ACP5 TYK2 RAD23B CAPN1 DDAH2 PSMB5 NSFL1C UPF1 PACSIN3 SDC2 DBNL SDC1 LRP1 RANBP9 FUT8 EPCAM SMC3 TGOLN2 CAP2 RO60 MARCKSL1 GNAS PCSK9 COPS3 PRPF40A ZYX HIBADH TMEM132A SRPX UBA2 YWHAB NUDT21 ROCK1 MAT2B SLC30A1 PPP2R1A PRKAR2A SF3B3 SMARCE1 FAF1 CTPS2 LSR VPS26B PDE12 MICALL1 ANP32B FST NEDD4L MYBBP1A ITGA3 RPA2 PLXDC2 EHD4 AHCY THYN1 PSMD8 GCN1 GMPS SLK GNPDA1 CRYZ CFB TRAP1 ADAM10 FTH1 ALCAM NPC1 STXBP3 HIP1R FSCN1 TBL1XR1 HARS1 PSMB9 RANBP2 COPB2 SLC7A1 NAA25 NME1 MSLN NUDCD1 NAA10 PCNP OPA1 RDX CSK MSH2 THRAP3 TGFB1 CKB RP2 GNB2 PSMA6 HMGCS1 EXOSC8 NCBP1 NHERF2 RRAS2 LANCL2 TSLIG3A EIF5 RNF40 SAFB TMED9 MARCKS BLVRA CRIM1 ACTL6A GOLGB1 UBA6 AMIGO2 C3 FASTKD3 SF3B2 NLN SMS CTNNB1 NME2 CAP1 DNASE2 INF2 DIAPH1 UGGT1 HLA-A MVP AP2A2 TALDO1 TIMP2 ITFG1 CPE PRSS23 AKR1A1 RPS27A MDK CALU DDX5 ELP2 SUCO RPS10 GPR180 NRP2 RAP1GDS1 PABPC1 ARFGEF3 SPINT1 SGCE RIPK1 ADH5 GAPVD1 CCT2 TWF1 FAM3C HSPA9 DNM1L PPA2 CLTB PSIP1 CANX SEMA4B NIPSNAP3A PPP6C UCHL5 PREP ESAM EHD2 PSMA4 OGFOD1 DCTN2 ABCF2 WDR5 CSF2RA RRP9 RBM12 BMP4 PPP1CC TNC GSR GDI1 RPL13A PSMD12 HAT1 GOLGA4 CAPRIN1 F2 PCYT1A RBKS PLIN3 UBE2N EEF1D RPS12 RECQL RAB11B PFKL ARL6IP5 PPM1B LGALS3BP PRRC2C NDST1 UBAP2L CREG1 LAMB2 CDC23 SUPT6H VWA1 NADSYN1 F11R PGLS CHST14 ARHGEF18 GSPT1 JUP ATP6V0D1 CYP4X1 CCT6A PRKAG1 MATN3 YARS1 PMM2 GNA11 ARHGDIA PSMD11 MGAT5 MAPK14 PDS5A ANXA4 WARS1 M6PR DLD COPE CCN2 LAMB1 MATN2 PSMD2 SMARCC2 SUGT1 SUPT16H STC1 LRG1 FUS KIFBP LTA4H MYH14 TJP2 CD46 FAM20C EIF3A PSMC2 STAT3 LTBP4 PSAP PSMB7 TUBA1B PDXK ARIH1 ARID1A IL1RAP ENPP4 AKAP8L IFIT2 EXTL2 DHX15 YBX1 ADAMTSL1 EBF2 POLR1C BCAP31 DPP7 HNRNPK TIMP4 CCT6B LYPLAL1 PLAU ARHGAP1 RABEPK TRIM25 COL8A1 EEA1 KPNB1 SF3A2 IGFBP7 PLSCR1 RANGAP1 RPS6 PAK2 H4C1 GCLM PPP2R2A FSTL3 CUL5 FEN1 CHST11 GBE1 GNPTG LARS1 CTSD RIOX2 ROR1 SUSD5 ABR ACSS3 NEU1 CCN1 EVPL ALDOC KLK10 GBA1 GMDS HNRNPA2B1 JAK1 TRIP10 EEF2 LANCL1 RBM14 CMBL HECTD3 LAYN CSTF1 EPHB3 GNB1 CRIP2 NXN SF3B4 PTPRS IDUA NAV1 SAFB2 OVCA2 TSN GGH PSMG1 UCK2 DNAJA1 COL4A1 FASN LIMS1 CCDC80 ATRN GSTP1 COL7A1 RSL1D1 SYNE1 IAH1 HDGF RANBP1 B3GALT6 GAPDH CNN3 BCCIP UTP25 GSTO1 TUBB ACTN4 TPD52L2 PSMD3 SLC16A3 TOMM22 CASK ISOC1 ADK GALNT2 AARS1 ARPC1A EHD1 NOP58 ASS1 NAGK CTBP1 HMGB3 CHMP4B ATP1B1 DDX46 WDR12 HNRNPA3 CAPN2 RBPJ CHMP6 EPS15 NARS1 TGM2 ESYT1 IMPA1 GPS1 SUMF2 ME2 LYZ AGL UEVLD RPS2 LACTB2 DDAH1 NECTIN2 SEPHS1 UBE2K COPG1 AP3D1 FHL2 GNS PRTG NME7 OTULIN PLPBP TRNT1 DENND4C TRIM28 PDLIM1 PPT1 SMPDL3A TMPO UBXN1 MUC5AC SRSF2 EML2 FARSB NCAPG PYGM LASP1 PKM PTTG1IP LDLR HNMT CLASP2 S100A6 ASNS VEGFC BOD1L1 NQO2 SF1 POR IRF3 FLII UBA1 LDHA ENPP2 TUT4 EEF1B2 SPTAN1 VSTM2L AIP XPO4 TUBB6 ARHGDIB PRNP SEMA3A POTEE KPNA4 MFAP2 PCBP1 CHID1 SERPINB9 SMC1A PREPL ALDH9A1 C4B RUVBL1 ETFA EWSR1 DDX6 PDGFRL RPL13 PNMA3 DARS1 GLA PEPD PDCD6IP PPP1CB CLASP1 STK24 CFP FBLN5 PLA2G15 LMNA FUCA1 PSME1 B3GNT2 PFKM TSPAN14 HEXA AK2 C1QBP FBXL18 IGFN1 DNMBP PNPO PYGB MGAT1 NF2 TERF2IP IARS2 ADPRS DCPS RTCA SDC3 GYS1 CIT FBLN1 RCC1 PRKAR1A PDXP ENPP1 CTH SNX9 GALNT18 TUBB4B WDR6 NRG1 HSPB1 COL18A1 SWAP70 ADGRL2 HDHD2 EIF2B2 TUBA4A OGT DCTN4 TSNAX PPIB EPRS1 VPS35 HUWE1 COPB1 IPO4 AK3 H1-3 DLG5 ECI1 HSPA13 CHMP2A SPINT2 TLN1 SLTM GDI2 XPOT ROBO1 CEMIP EIF2B5 FGB PTGFRN TJP1 PODXL SLC39A14 COPS4 CTBS MYO1B BROX NCSTN DNPEP TPM3 DSC2 PAFAH1B3 LOX LAP3 C1QTNF3 RAB3GAP2 HNRNPU SNX2 FGFRL1 ACOX3 PSPH EPHB4 HSPBP1 TGFBR2 MICA TPP1 PRDX6 RABEP1 RRM2 BCAT1 LTBP1 TFG RCN1 PSMD9 DPYSL3 LRP6 CUL4B FARP1 AHNAK GLCE SMARCA5 CELSR1 EIF4H CDV3 HSD17B4 IPO7 ATP6AP1 CKAP5 YWHAQ CYB5R2 PSMC4 VAC14 B3GALNT1 RPS3 ELP3 NISCH CTSV MLEC ATXN10 KYAT3 EIF4A3 COL4A2 PSMF1 KDM1A EIF2B4 LAMC2 MAPRE1 HNRNPF CSDE1 VPS52 SEZ6L2 PSMB6 OSTF1 GAA SLC25A5 PPP4R3A DPP3 IPO8 SPAG9 PDPR CRLF3 CPA4 AP3M1 WBP2 DENND6A CRK LMAN1 TNPO1 ADSS2 KHDRBS1 ACAT1 PML ITGA1 AGRN POGZ IRGQ CCT8 PCMT1 AMBP ELAVL1 PLCB3 PCNA PSMC1 LIPA RACGAP1 NEO1 APEX1 LIMA1 FKBP4 HEXB SPTBN1 CYRIB SIL1 ADPGK MYOF NASP BASP1 GNPDA2 SERPINE1 PRSS3 SRSF1 PUDP ATP6V1C1 H1-2 ABHD11 GNE CHMP1A CACYBP ANXA6 ENDOD1 CCT5 CBX1 IMPDH2 MRI1 SNRNP40 NOG WDR82 YTHDF2 ROCK2 PTPRA PAFAH1B1 SLC38A2 NAP1L1 CTSB EIF4A1 MDH2 SNX1 TES HMBS EXOSC9 TAGLN2 PSMD1 DLST SRC PTPRF GALNT5 KMT2C UBE4A NRCAM SIAE PTER SEC24A GLUD1 ANK3 RPL6 SF3B1 ACY1 RPL7A SKP1 NCAPD2 SF3A3 PGM1 EPS8L2 RALB PRDX1 COLGALT1 C1RL ATP5F1B PGM2 SPRING1 COL6A2 LRPPRC SPTA1 FMOD TGFBI COPS7A HSPA8 SEMA3B TIMP3 HSPE1 COCH LMNB2 MYO1C EGFR HMGB2 WTAP BZW1 APEH CAPZB PCBP2 PLBD1 OSMR DNAJC9 B3GNT7 SH3GL1 PTPRK CARM1 USP39 ATP1B3 PTGR2 PCDH1 CALR EZR EFTUD2 UROD SHMT2 APMAP PROS1 HAGH XPNPEP1 CSTF3 PHYHD1 CDON PPP2R5D LAMA4 UBR2 EPDR1 PEBP1 WDR1 ARHGAP17 RCC2 DIS3 IQGAP2 TUBB8 SMYD5 RPL29 MYADM RABGGTB DDB1 MTA2 ECH1 LRRFIP1 ACAT2 SEMA3E CAPZA2 AGT B2M CHMP3 PLOD2 RPL10A SRGN TPP2 NSF PNP EIF6 RNASET2 ZW10 PURB HIBCH ATP5F1A SND1 CSRP1 CCS CS GEMIN5 PPIA HNRNPD NUMA1 YBX3 ARIH2 DNAJC8 QPCT ARSB SERPINB1 FSTL1 COL12A1 MFGE8 PLAA KARS1 RPL5 C2CD2L PLXNA1 SERPINB8 DDX17 KIF5B HMCN1 CCAR2 ARMH3 TDP1 STAMBP IFI30 TOP2B GALNT3 ADO TBCD PRKDC PPM1G ACO2 ECM1 MGAT2 CSPG4 PPP6R3 RPS8 COPS2 DSTN SAE1 MAN1A1 CCT3 ADSL MILR1 AAMP ADAM9 DNAJA2 EIF3B CD2AP RPS4X STIP1 VBP1 XPO1 UFD1 ANTXR1 SMC4 NAGA HSP90AB1 CPPED1 MTHFD1L EEF1A2 B3GAT3 SLC1A5 HGS WDR18 C1S ERP44 HEG1 PTPRG TOR1AIP2 SEC24C C11orf68 ATP2B3 GUSB PURA CD44 NIT1 MXRA8 TSKU CPD SDF4 CEP164 KPNA3 SSU72 GYG1 ENO1 CTNNBL1 XYLT2 GMPPB PLS3 CST1 STRBP EIF2B3 DNAJC19 MAP1B TXNDC5 SHMT1 ITGB1 PLEC DSG2 CD276 LAMC1 ATXN2L FERMT2 ATP1A1 RPSA LPL PCDH20 IGFBP1 PLS1 TOMM70 STAM FGG LAMB3 RSF1 GTF2I EFEMP1 SCYL1 MINDY3 ISYNA1 RPS18 SPOCK3 CYCS RARS1 BPNT1 NCDN TCERG1 RTRAF P4HB PDCD4 MYLK EIF5B LUC7L2 VAT1 CAPG ATP6V1A SEMA4D VPS4B HSD17B10 CDC37 SLC38A1 RAD50 ARG1 CAT ARPC1B CDK1 SLC7A5 YWHAG FAHD1 MCM3 ACSL4 AIMP2 IPO11 POLR2B GORASP2 MTHFD1 CMTR1 LRRC59 CCDC124 BCAM ITGB4 ACTN3 AACS PPIE NNMT MAP2K1 DYNC1LI1 ACTB TIAL1 SERBP1 DIP2B PSMD13 LXN RPRD1B DCBLD1 NIBAN2 TPD52 TBL3 WDR77 HNRNPR GBP1 MCM4 ITGA6 EPS15L1 DNAJC3 ICAM1 SFN CUTC GSN SLC3A2 HSPA5 RAN GRWD1 RPL7 RPUSD2 LOXL4 CD55 MATR3 XIRP2 AKR1B1 SRP68 FLRT2 KRT6B MEGF6 PARVA RPL14 ENOPH1 PAPPA SNRPA PACSIN2 FAH FUCA2 CDH4 SEMA7A PSMD7 PLOD1 NPEPPS CA2 ATIC CTSL XRCC5 ACOT7 AHSA1 GLRX3 NUDT14 PTK2 GET3 ACTN1 PTGR1 ST6GAL1 RB1 FLOT1 TARS1 PROCR RPS16 FXR1 MSN EIF3L DPP9 PRPF19 FZD6 HSPA4L SOD3 SETD1A STAT1 APIP PPP2CA SERPINA1 ABCC1 XPO5 COL6A1 LMNB1 TMOD3 SEC24D CPOX XRCC6 B4GAT1 IPO5 LLGL2 YWHAH CSF1 AKR7A2 PLRG1 MAP4 LDHB ITGAV UTS2 PDIA6 GOT2 PRDX2 NT5DC1 DIS3L2 TNPO3 RIOX1 CAMK2D ANXA3 GBP2 PPT2 FKBP3 ALYREF SRPK1 MACF1 CFL1 NUP85 NHERF1 TIGAR OGA ITGB6 PLAT GCNT2 EEF1G DPYD TRIM33 MBTPS1 PCK1 STRN3 NACA IL6 THOP1 CLTA SORD NPLOC4 CMPK1 SART3 AXL PAM GLO1 PHGDH PPM1A MELTF DERA L1CAM DTD1 PBK NXPE3 CDCP1 HDAC2 THBS1 HNRNPH3 PRMT6 NELL2 GPC1 PFN1 SEMA4C GRHPR PAPSS1 PA2G4 SEC23A NTN4 HP1BP3 GART UBE2Z HNRNPUL1 PRMT5 HAPLN3 U2SURP EFNA1 LRRC47 WASF2 CDK7 EFHD2 ALDH7A1 NELFCD TPR HK1 CTSZ ACTR1A ELP1 ZG16B FN1 GALNS UBR4 PGM3 RSPRY1 DCD SCPEP1 PDCD10 MYH10 PRMT3 TSG101 EDIL3 SRP72 PDGFD SDHA PSPC1 GPI SEC31A LAMA5 CTR9 IGFBPL1 PRCP EFNB2 AP1G1 CPSF6 VASP RPL12 TXNL1 DNAJB11 ME1 MAPK1 ACSS2 NAXE NRP1 MUC5B FLNB CPVL GALE CAB39 CLIC1 LZTFL1 KIF23 EIF3H HTRA1 TWSG1 ANXA1 MPZL1 PFAS MYO9B NUDT5 BLMH SKIC8 PPP1R7 CEMIP2 DRG1 IDS VPS13C TF TOP2A GLOD4 PRPF4 PXDN ALDOA RPL3 TUBA1C AIFM1 KRT1 CTSC BCLAF1 ANKRD26 BAG6 REXO2 AP1M1 DYNC2H1 PITHD1 SNRPD3 RPL15 PARP1 ST8SIA4 NT5E SPON2 TFRC USP14 SMPD1 APOE ARRB1 ATF6B RPL4 GLB1 COPA DKC1 STAU1 CAND1 LIPG TIMP1 PDIA3 SEC13 IGFBP6 OTUB1 PAAF1 PSMA7 API5 ENO2 WDR43 CDH11 EIF3G PCOLCE2 PPP4R2 EXT1 SDCBP CDK6 BZW2 HNRNPL CTSA GTPBP8 ERAP2 PAIP1 SF3A1 MAPK15 MAP3K20 RALA COPS5 RARRES1 HNRNPH1 AP1B1 PSMC3 PHB1 COL5A1 ITGA2 MET GFUS RPL7L1 KHSRP ERP29 TNPO2 CANT1 CD82 EIF4E RRBP1 HYI EIPR1 PGK1 TCP1 DHX9 RACK1 GALNT6 SNRNP70 PGD PPP4C XRN2 CMAS VAPA RTN4 CNOT1 WAPL U2AF2 G3BP2 AZGP1 ABCE1 CORO1B CHERP ITCH ATP6V1B2 EPHA2 STOM NAPA DCK ATP13A2 BMP1 SRP54 MAMDC2 EIF3E NRBP1 AASDHPPT TIPRL HSP90AA1 SRSF6 ARPC2 EXOC6B SERPINI1 LNPEP ACBD3 UGDH SYNCRIP SNRNP200 PRAME ACACA LUC7L PGP SBDS TPM1 MMP14 CAPZA1 ACO1 VPS26A PTK7 PAPLN DHPS DST CHST3 XPO7 PSMA5 DPYSL2 CPSF1 EIF3J TTC1 NMT1 PDGFRB HDLBP CUL3 INHBB RAB21 SCLY ADAM19 CADM4 DAZAP1 MIF MCMBP ICOSLG PPM1F CD59 EIF3F CASP3 TUFM GNAI1 HSPH1 ATP2B1 MOB4 RPL17 EFNA5 MAN2B1 CD151 IFI35 PPA1 HK2 GLMN METAP2 SMC5 TNFRSF21 IFIT3 PNMA2 CLSTN1 CRYZL1 CPNE1 RNH1 ERAP1 CPSF3 NUP93 RRM1 HSPG2 UBQLN1 GCLC LRP5 BICD2 AIMP1 DCBLD2 CROCC STAM2 UBR7 PPP3CA CHRDL1 CLSTN3 WDHD1 PPME1 CFH NCOA5 CHSY3 GNA13 SGTA RBBP5 ACTG1 PRPS2 ELMO2 STXBP2 YWHAE CSNK2B GM2A CD47 ECHS1 ASPH NUCKS1 IARS1 RNF149 NOL3 CRTAP DCUN1D1 ARF1 VAPB PSMD14 IGSF8 C1R ADAM17 PDIA4 USP7 EIF3M VASN SRM PRKACA PSMB4 TINAGL1 KCTD12 ASMTL EXOSC2 APLP2 BKGD FH ENO3 STK10 RUVBL2 HNRNPC NANS ZNF207 DDX18 MIA3 EXT2 PCK2 AKR1D1 MDH1 CD63 LEO1 GRB2 QDPR NUDC ARID2 PRPF38B CLIP1 GAS6 SLC29A1 IFI16 SNRPD2 EPHB2 TSLIG3B CTNNA1 ISG15 YWHAZ ITGB5 ETF1 KNTC1 ANP32A NUCB1 HNRNPDL RABGGTA ALDH2 FLNA NPC2 BUB3 SORT1 AP3B1 ANP32E EIF2B1 HLA-B KIAA0319L PRPF8 CTPS1 DLGAP4 HEBP2 PRC1 AGO2 EIF2S1 ABHD10 RAB5C MMP1 MRTO4 GALNT7 RNPS1 HSPA6 APP PRDX4 GXYLT1 SERPINH1 BCAT2 FBN1 TCN2 MYL6 CNOT7 TGFB2 USP9X LTBP2 SCFD1 FLNC LAMP2 IST1 PPIC TACSTD2 SQSTM1 PTPN11 PPIL1 DOCK7 ADGRG6 AFG3L2 HNRNPAB GALC MINPP1 GLG1 MCAM ANOS1 GFPT1 DSP IDE FAM20B BTN2A1 ASAH1 IFIT1 RTCB MICB ITGA5 ZFR NUDT19 TWF2 OLFML2A PTX3 EIF4B UGP2 ESD EIF2A VCP CBR3 DCAF8 NOP56 BIRC6 STARD7 NHLRC3 PSMA1 ANXA5 NOTCH2 AMPD2 KPNA2 ANGPTL2 IDH1 GCNT1 RPIA FRAS1 MVD MGA EXOSC4 HS6ST1 LMAN2 MCM2 STRAP LCP1 CHST15 DCPH1 SGSH PSMA2 DFFA PSMD4 SEMA3C G3BP1 POFUT1 PABPC4 SERPINB6 FMNL1 PLD3 SMARCC1 OAT PTPRM UBE2S FNBP1 DDX23 CD9 CLU GDF15 PPCS LMO7 PRSS2 NAMPT TFPI MYH9 CDK2 ACTR3 NPEPL1 PSMB1 DAG1 NUDT4 GOLM1 DLK2 DBN1 TTLL12 SEMA3F AKR1C3 CLIC4 ETFB FDPS TXLNA SELENBP1 HNRNPM GANAB PAICS TPBG PVR SLC43A3 HADH TP53BP1 IQGAP1 GPC6 SSB YLPM1 HNRNPUL2 RSU1 RPS3A PITPNB CPNE8 PSMD5 SH3GLB1 OTUB2 NIF3L1 DDX21 UACA CLN5 SLC4A1AP SYNGR2 SCRN1 PFKP LARS2 PYGL TTC38 PPP1CA NPM1 DLG1 MGAT4B CA13 CRISPLD1 ATL3 TGFBR3 PSMG2 EIF4A2 VIM SLC2A1 MAT2A PARK7 IGF2R H1-4

Column: mmc2.xlsx-Supplementary_Table_S1-Unnamed_14
Genes (2275): RALA FLOT1 HMGB3 KCTD12 UBE2V2 PCMT1 SERPINE2 CDKN2C GLRX5 STOM EIF4E UBE2C PEF1 ZNF207 IDI1 ARL6IP1 YKT6 GALM ISOC1 ALDH16A1 CSTF1 TPR DPYSL3 ATP2B1 IQGAP1 EIF4G2 MYL6 GPX1 PTPN23 PRKDC IFIT3 GORASP2 SPRYD4 IGF2 TGOLN2 H3-7 SPTBN1 TSLIG3B MBNL1 HIP1R NUDT21 SLC38A2 SOD2 CHMP1A LAMP1 STAMBPL1 VPS26B PLOD1 DPF2 GALNT18 FUCA1 MOB1A NASP CAB39 ETF1 SF1 SERPINI1 ESAM CHSY3 HERC2 CTSH CORO1B RPUSD2 OAF CD59 PCBP1 HDAC2 HLA-A GSS SRSF1 CMPK1 NCBP1 CA2 HSPA9 SRM DSC2 ROCK2 RPL10A CRTAP OTUB1 LYAR CS PARP4 CCT3 UBA1 SDHA GDF15 TAGLN2 HSPG2 COPS4 DDX6 LSM12 RPS19 PCYT2 SEC24D HLA-B GOLM1 THUMPD1 PPP1R14B TNFRSF1A GBP1 ARHGAP17 CANX LAMTOR2 MAPK3 DNAJA1 GRPEL1 MGAT5 AHNAK2 EIF3I USP9Y RPL19 SPINT1 NIF3L1 C4B FTL CAV1 SDC4 PAK2 AGL ISG15 ARPC1A CDH11 SEMA3B VPS28 SCFD2 SMCO2 PSMC1 EML3 RPLP2 LSM2 EIF3K ULBP3 PHAX RABEPK PDGFA IPO5 TES CAD B4GALT3 QSOX2 SCFD1 ECE1 DENND6A MICB ATP5F1D SERPINB12 CCT2 UBE2S SLC1A5 KHDRBS1 DCPS NLGN2 SLC7A5 TCERG1 CDC73 TOR1AIP2 CFP CFL2 CLN5 NIBAN2 GSPT1 SLC38A10 CDK1 PARVA UGCG UNC45A H1-4 PSMD13 FKBP3 MEGF6 NME7 BRK1 SEC13 RPLP1 NNMT LARS2 IL18 EIF3A WDR89 LARS1 NME3 DDAH2 LDLR ARHGAP1 LFNG EIF3J PLAUR DBNL DUT LLGL2 GSTP1 SLC16A3 PLRG1 ARL8A ETFA EIF5B S100A9 ATXN2L SRXN1 MFGE8 UGDH AP1G1 ANAPC5 EPHA4 EIF2B3 C1S HECTD3 POLR2G RAE1 PAPSS1 DTYMK SF3B4 LYPLAL1 COL4A1 DCK ANKFY1 SF3A1 RPL11 BCCIP ATP2B3 LMNA IDE PKM AK6 CUTC ACTN1 UBLCP1 RIC8A DSTN TALDO1 SRSF7 PPIL1 PTPRS LUC7L SAFB FAM107B RPL7 RPS15A RECQL NUDT19 CCDC25 GLMP CAPRIN1 ALCAM GOLGA4 PMM2 LGMN DDX17 FLNC ARL6IP5 HNRNPK CAVIN1 RPL13 TARS1 S100A4 SH3GL1 SUPT5H BLMH HDGFL2 ASL PRPF8 KYNU MDP1 PXDN RTCB RIOX1 CFAP47 SLIT2 CALU PPIL3 DUSP3 CBR1 ZYX MNAT1 CHST11 IMPDH1 CBX3 GTF2I TMSB4X AKR1C1 DSP AKR1A1 FAH EXOSC8 ELAVL1 CD55 UCHL3 ECH1 NAA25 DYNC1I2 VTA1 GOPC DBI PPM1G ACY1 HSD17B4 DDX5 POLR2E ACACA PSMD10 CDK2 MIA2 SEC24A PLTP HNRNPUL1 FMOD VMA22 PITPNA RAD23A AZGP1 SERPINA3 LGALS3BP UFC1 CNOT12 OSGEP PLBD1 DIS3 PAM VAMP7 STMN2 ACTR3 AFDN MYCBP RICTOR SND1 CYRIB RACGAP1 NRDC DARS1 MVD PFKL DYNLL1 BAX RPS6 STX6 MTMR3 NCBP3 USP14 TBL1XR1 CADM4 USP34 TRIM33 SYNE1 NDUFAB1 ENPP1 LIPH AK2 ARF1 PSME3 LIN7C PPT2 ACSS2 MAPRE1 DNAJC7 RPL18A FEN1 DPYSL2 DDX39B HNRNPH1 GNPTG DKC1 BROX COPS2 CLSTN1 MRC2 CTSZ RPL3 DNAAF10 DNAJA2 NUCB2 PGRMC2 ACAT2 CSE1L TBCB NCSTN RPS7 TTLL12 COPE MMP1 IPO9 RPL34 GRN COPS6 ATR SNAPIN DDR1 FDPS HNRNPM NAGLU SIAE TXNDC5 CDA CUL3 CRK UBE2N PSMA7 RPS28 USO1 HGS IGFBP1 ANG NPEPPS POTEE AKR1C3 SDHC DHPS ADGRL2 LAMA3 CPPED1 RBM12 RPL4 MCM6 PARK7 BCS1L HINT2 CAPN1 ZC3H15 TCN2 RAN EIF3L AHNAK KIN EIF3E BPNT1 EEF1D TOP1 GSTO1 PSAP FNTA EDIL3 S100A10 CYFIP1 GAPVD1 ME2 ERAP1 PRKAG1 SERPINE1 LNPEP PPP2CA ACOX3 AAMDC EIF4A3 IFI35 COL12A1 AP1M1 ARIH2 HSPD1 POFUT1 SGSH WDR6 ACLY POLR3C HSP90AA1 ATP1B1 RSF1 PTP4A1 BACC1 GNS CTBS CCT4 HEG1 EPHB4 SPON2 KYAT3 ATXN10 STXBP2 PGAM1 SNRPA1 ELOC NARS1 NXN GABARAP LRP5 GYG1 ITGA5 ADI1 YWHAH SECTM1 PSMA6 ARID1A TUBB NAXE CPE TNPO3 CLTA TWSG1 EIF3D CRKL OSMR BTD FZD6 STMN1 OTUB2 KIAA0319L HEXA CAT LAMTOR4 APP LOX PDS5A APIP SLC2A1 GLO1 PLXNB2 TFRC PSME2 NRCAM SRPK1 SEPHS1 TPM4 HSPA8 FBN2 UTRN CPSF7 FHL2 CFB LHPP PABPC1 CHID1 RPL7A SHPK MANBA PPP3CA MIF SEC23A ROBO1 PML AURKA RPS27A TBCC B2M PSMA4 SLC39A6 PHB1 FAM20B HYOU1 PXN AP1S2 IPO7 POMGNT1 APOE NPC2 CACYBP PDXP MBTPS1 TIAL1 SMC2 ANXA1 PIN1 QNG1 CBX1 SPATS2L BKGD SWAP70 TSG101 CPS1 KMT2C PGLS FKBP2 PTGR2 IMPA1 RAB6A VIM PCM1 GOT1 MCMBP RPA1 DCTD PPIH PGRMC1 NCAPG PLS3 DYNLT1 LGALS3 NUDT3 ME1 EIF4A2 ENO1 COCH SF3B6 SMC1A VEGFC ADA CDCP1 DPP7 CD46 PPT1 PSME1 IGFBP7 VPS33A IDH3G MANF COL8A1 RAD23B ATF6B DCBLD2 MVP COPZ1 AIFM1 CIAPIN1 CNN3 ARHGEF2 RIDA RPL27A COL7A1 NECTIN2 PPIB HNRNPR LAP3 CMBL DYNLL2 PPP1CB SCPEP1 GUK1 INHBB LMO7 PYCR3 BAG3 TUBA1B TXN POLR2H UBE2L3 EIF2S1 GLG1 HRAS PLIN3 HSPB1 RPL7L1 COPG1 TAF15 SRSF2 RPS17 NPM1 GPC1 TRIM4 MXRA8 API5 EIF6 MAPK15 MINPP1 KIF5B CHMP5 PRRC2C VASN HSPA4L BANF1 FAM120A RPL35 GMPS RPS25 DLD MTPN SSB ERVMER34-1 PAPPA MAPK14 XPO1 BCAT1 TFPI EEF1B2 CREG1 GBE1 THBS1 IFI16 PVR CTSB TSPAN14 GRB2 AP2A1 OPA1 SH3BGRL3 EXOSC4 RPL9 BUB3 WDR43 CKS1B PEPD NAA50 ATP6V1B1 RPL22 TATDN1 TPP2 FSTL1 CAPN2 RPS23 PBK ILF3 GSN EHD2 PLPBP RPIA NIT2 MKLN1 ECI1 TUBB6 TIMM13 EPDR1 DNAJC3 RPL21 NEFM GALNT5 RBM26 CMAS PSMB3 USP7 DDAH1 AACS CTNNB1 FLNB EIF3M SPTAN1 NDST1 CUTA OLFML2A PAXX VAPB TSN GALC DPP3 PSMD8 LDHA SRSF3 CALML5 CIRBP PARP1 HINT1 ACTN2 ALDOC CARS1 SLC3A2 LRRC20 EFHD2 HNRNPU COMMD4 VAT1 SPTA1 HAT1 TGM2 CLIP1 EPCAM SNX12 ACTR10 DBN1 VAMP8 DENR LTBP2 RPS3A CSDE1 MAN2A1 SUMF1 GUSB PYGM PSMC3 HMGCS1 IGDCC4 MAGOHB THBS2 GFUS ERAP2 LRP6 FXR2 VPS35 PDCD10 CANT1 ADAM10 U2AF2 ARF4 TRIP10 PSMA3 ATRN CASP3 RPS12 GCLC SNRPA GAA RBMXL1 PDIA3 ACTN3 EZR PSMB4 MFAP2 GMPPB HPRT1 PRKAR1A RPL28 RAB5C TMA7 ARHGDIB LANCL2 CD9 CSF2RA DSG2 BLVRA ENO3 PCOLCE2 RAB8A H2AC21 ACAA2 TMPO DCTPP1 CYB5R4 IGFBP4 PDLIM4 FAM20C S100P ARHGEF17 IST1 RUVBL2 PPIL4 MDH1 PRDX4 RNF149 RGMB MET STAMBP CXCL1 GGA2 MYH14 NLE1 RUVBL1 PPA1 RRAS2 B3GALNT1 GM2A SRP19 HNMT ABHD14B PTPRJ PSMC2 BMP4 QPCT LMNB2 CXCL8 ABHD10 GLTP PRMT5 HACD3 PSMA1 RBBP9 GSR USP15 GALNS TUBB2A GTF2F1 RPL13A PLAU APRT AGO2 RPL12 CHST3 RANGAP1 SEMA4D PRSS2 TRIM25 LCP1 RAB10 WASHC4 FGFBP3 TPM1 SOD3 PSMD4 FAM3C CLIC1 PPP5C CBFB RABGGTA UBA6 SBDS FSCN1 HSP90B1 SAAL1 PPIA FUBP1 ECM1 MAGOH MUC5B VPS37A WRAP53 PTPA VBP1 SLPI CHORDC1 CHST14 CPD SART3 RAB14 STRAP MAD2L1 ETV6 RACK1 NR2C2AP PLEC GSTM3 HMBS KPNB1 NUP93 PFN1 MYH6 NAP1L4 CUL5 NOP56 ADAM15 GALNT4 ADK YARS1 PACSIN2 CST2 RFK CHST15 ARPC1B VARS1 B3GNT7 ANTXR2 RAC2 USP39 ASNS GFPT1 MLEC SRPX2 ILF2 CDKN2AIP SF3B2 CLTB ITGB1 UBL5 CKB HAPLN3 ACIN1 MMP14 CSTF3 SAA2 DFFA DDB1 PHYHD1 G3BP2 ARL8B CDH4 CASK PFDN1 PPP4R3A ADGRG6 TOP2B PUF60 PTPRG SRP14 DCTN5 PRKACA SEC31A SLC4A1AP AASDHPPT RRM1 PCSK9 PTPRF CSPG4 CHST12 SNRPE TGFB1 MPZL1 LIPA PSMC6 DCD ZNF706 PRPSAP1 CA13 SUMO1 NUMA1 SRPX PSMA5 FBN1 NF2 MEMO1 EIF3B DIABLO C3 EPRS1 MKI67 B3GNT2 ATP13A2 RPS10 PDCD5 KIFBP MAPKAPK3 SDCBP EIF4G1 TMED9 RO60 CDC42 DKK1 DPP9 SDC2 TRIP11 XRN2 PRDX3 HDLBP CD82 PRSS3 RIGI PAICS PTMA LAMA4 DYNC1H1 HSPE1 PLA2G15 WDR5 MACROH2A1 PBDC1 ITGB4 DCTN4 DNASE2 STX4 COX6B1 ADAMTSL1 GNPNAT1 AP2A2 EPHA2 PPIE FLNA DDX23 SRGN ICAM1 ASPH HNRNPA2B1 H4C1 CPA4 ZFAND1 MAT2B PNP ATP6V1A FSTL3 RBMX ATP6AP1 CTNNA1 CASP8 SELENBP1 HDHD2 EIPR1 GET3 IRGQ PPP2R5D EIF5 SMC5 RPL30 VPS29 VPS18 SCRN1 CROCC RNH1 SCP2 CALD1 RPL15 COL4A2 ACTG1 ROR1 PDGFRB AHCY ITGA3 WDR12 NEU1 SCARB2 NTN4 PGK1 IARS1 TRIOBP TCP1 APEH YBX1 ADAM9 NAP1L1 TBC1D13 CSF1 MCAM KPNA2 HSDL2 CRIM1 TTC9C PRMT1 ATG7 CPSF1 UBL4A NUP37 RANBP1 RPL24 OXSM MACF1 LSM3 RARRES1 HMGB2 NIT1 MYO1C COTL1 ZBTB40 PYCARD GGCT RPS24 CSRP2 GLUD1 LAMC2 CLSTN3 LANCL1 MICALL1 PITRM1 SPAG9 IFIT1 CBR3 CDK17 CIAO1 CUL4B UTP25 TOP2A GLRX3 EXOSC2 LACTB2 DR1 CCDC124 DUSP23 GCLM TIMP1 ATP6AP2 LRG1 PDAP1 PSMD5 STAU1 GAN SUB1 CEMIP PDCD6 UBE2L6 MAN1A1 LMAN2 ATP6V1E1 LCN2 RPS13 AIP SGTA PTGDS CAP1 PDE6D PAFAH1B3 KCTD5 ABCE1 PRTG ACP1 HDDC2 PLAA PURB RPS3 RNASET2 LTBP4 CAPZA2 NAMPT TWF1 SERPINB8 RTN4 PRDX6 PPCS IGFBPL1 QSOX1 UGP2 INF2 ADO NAGA ADAM19 SMS USP19 PTX3 ADH5 HTRA1 B3GAT3 AGA UPF1 COL5A1 PHF5A TGFBI STC1 SDF4 ITCH AFAP1 SRSF6 F11R CRLF3 TWF2 UROD FAM50A NUDT1 LARP7 ATP6V1C1 GCN1 EEF2 NSF S100A11 MIX23 GBP2 LAYN CD44 RB1 UFD1 CTPS2 SPANXB1 NOP58 TOMM34 PPM1B TNNC1 LONP1 UBTF IDUA CSTB TPM2 ISG20 RGS10 RPS20 ADPRS PCID2 CST3 COL6A2 GNB1 HSPA1L KPRP RNF213 EXT1 WBP2 SEMA5A PDLIM7 VAPA CUL1 RNPEP RRP9 IDS RPS11 MEGF8 NUDT2 RAI14 TIMM9 RBBP4 FAT1 EEF1G EXOSC9 SNRPD3 TP53I3 ITGA6 DDX46 EIF2B2 TAGLN ZW10 CTSL RAB11B LAMP2 VDAC1 PCBD1 PCNA EXT2 CD63 EHD4 MCM2 RPL6 STRN3 FAF1 PSAT1 SRRM2 FREM2 EXOSC1 FUT8 AKR1B1 NCOR1 CCT8 CKAP2 EXOSC7 FBLN1 POLE3 CYB5A RANBP3 PLD3 EML4 POR PFKP PGGT1B PYGB SARNP GOLIM4 PRDX5 GLMN SFRP1 MDK HIBADH BCAM RCC1 TPI1 HNRNPF ASAH1 EWSR1 UBR4 MYOF SORT1 TUBA4A SSBP1 RAP1B NHLRC3 PLP2 STXBP1 HNRNPL PTGES3 AHSA1 NT5DC1 LIPG PGD MYD88 CCDC186 RABIF LSR SEMA7A ATE1 GRIPAP1 UBE4A PSMC4 CTSC CD151 PNPO ARFGAP1 PPP1R10 UBE2A GPC6 MIA3 MARCKS UBE2I TPBG HNRNPH3 UBXN1 THOP1 RPL27 COA6 GPI BOLA2 SYNGR2 EEF1E1 TPD52L2 DIAPH1 RAB7A PCDH7 PODXL RALY RBBP7 HERC4 LRP1 SEMA4B IMPDH2 ANK3 TXNDC12 MYH9 OSTF1 TBCD RAD50 SNRPD1 ALDH9A1 CP ARPC3 NOP2 APLP2 PCNP NEDD8 ANP32B HNRNPA0 HDGFL3 FGFBP1 ENPP2 FST SRSF9 ARL3 IGF2R BICD2 GATAD2A RHOA TCEA1 ACVR1 DRAP1 SEC24B RPRD1B CTSF PLXNA2 DCTN3 PRKAR2A SHMT2 XPO7 CIAO2A PPP2R2A NUDT5 CDON SART1 CCDC80 BPNT2 HNRNPDL CPQ GNE COL18A1 PAFAH1B2 GOLGB1 CAMK2D SMPDL3A CASP4 CST4 S100A6 CPSF6 QDPR ASS1 LYZ CTSV RDX EGFR RHOG SYNCRIP CTSA IQSEC1 ANOS1 EIF2B1 DNAJC9 COPS3 KTN1 AIMP1 GALNT1 RFTN1 PRKCSH MICA SFN PCBP2 CAP2 S100A16 ADPRHL1 COPS5 PTBP1 NUP43 MCM4 HELZ2 TMEM59 TRMT1 NUCLEOLIN CD276 H1-2 FASN CDC37 PSMD9 PSMA2 MYH7 ARHGDIA HNRNPUL2 RAP1GDS1 TRIM28 PAAF1 CAPZB DST ESYT2 BAIAP2 PAIP1 EIF4B MSH2 GAPDH YWHAB AP2B1 EPHB2 UHRF1 TIPRL CNDP2 MAPK1 ANGPTL2 KLK10 BZW1 CCNDBP1 PSMD3 EIF2A SH3GLB1 NPEPL1 DSC1 PTRHD1 IGSF8 UBE2V1 NUDCD2 CHMP3 FAU SRRM1 SPOCK3 WDR1 RPL32 CFH MATN3 FKBP4 LTBP3 SRP68 PITHD1 EPS15L1 PPCDC GNAI2 SCLY RP2 CTPS1 TFG SETD1A RPS9 NUDT4 UCHL5 PLXDC2 ACO1 PSMG3 PPID NQO2 CUL2 ARPC4 IDH1 SRI ACO2 ARMC1 ARSB FUCA2 NDC80 PAFAH1B1 RPL8 PSMD2 ITPA ANP32A UACA ANK2 LMAN1 LAMB1 XPNPEP1 PFDN2 CYB5B PGP COX5B SERPINB6 BZW2 EML2 ACTL6A CLUH MAN1B1 PABPC4 BSG SLC25A6 KDM1A DDX1 ATP5F1A HMGA1 ASMTL LAMC1 DDX42 SPAST FLII TSNAX PTPN11 ELP1 NADSYN1 COMMD5 PSMD1 ERO1A USP9X ERH TNPO2 HK2 MATN2 DSG1 SNRNP200 TRAP1 RBBP5 UTS2 PREPL EHD1 IGFBP2 WDHD1 LGALS8 RNF181 PPP1CA B4GALT5 IPO11 GPX4 HAGH NT5C MTDH SUSD5 LYPLA2 CAPG MSLN SOD1 FKBP9 IGFBP6 PAWR EIF3G SRGAP2 METTL26 PTK7 DRG1 CAND1 STAG2 SMARCB1 NUTF2 RSU1 HMCN1 IGFBP3 TTC38 DNPEP ACTR1A LAMB3 OLA1 PROCR G3BP1 MOCS2 ABCF1 TXNRD1 TNFRSF10D PPP6C AMIGO2 AIMP2 SEMA3E LOXL2 ATP6V1B2 PFAS GGH SDC1 PLAT DCUN1D5 NRP2 DIS3L2 CDC5L PSMD6 BASP1 PSMB8 CPT1A CTSD NME1 PYGL P3H1 CNN2 DDX21 CAPNS1 DAZAP1 PTK2 PFDN5 CCBE1 MAN2B1 PSMB9 CSRP1 LYPLA1 EXTL2 NIBAN1 NRAS DYNC1LI1 GNPDA1 GNPDA2 SAFB2 SUGT1 PHPT1 MSN MAN2A2 TIMP2 MAN2B2 DTD1 GCNT2 PUDP RPS16 AGR2 FABP5 UBE2G1 ACYP2 NONO NOG YBX3 BAG1 GLB1 PRNP KRT1 MYH10 TIMP3 GNAS SSRP1 OGA TNPO1 RBKS NHP2 NAA20 SMYD5 PTPRM SERPINB9 PPM1F MYDGF CNPY2 MELTF PTER PSMB2 COPS7B PDIA4 NEK9 SAE1 FH AKAP8L STRBP PRCP ZPR1 HSPA4 COPA HK1 RPS14 LAMB2 UBE2T YTHDF2 USP5 DCBLD1 KRT18 NRBP1 SEMA3A HNRNPC XPOT TSLIG1 PPM1A NUCB1 VPS26A ECHS1 RRBP1 MTA2 FTH1 PLXNA1 CLPB HEBP1 EIF2S2 GPS1 PDLIM1 VCP NHERF2 SNU13 PRDX1 ERP44 GAS6 ERP29 GART ALDH2 CEP164 CAPZA1 PPIC SMC4 P4HB PSPC1 SH3BGRL SMARCC2 GALNT7 ATIC TRAPPC6B CNBP CALR DYNLT3 SUPT16H GALNT6 RPS5 CTTN LARP1 SPINT2 LAMA5 KNTC1 S100A13 RBX1 IL11 AP1B1 METAP2 KATNAL2 WDR82 SEC22B MAT2A KRT6A EIF4A1 UAP1 MATR3 BAG2 SZRD1 NAGK AAMP KLK6 MDN1 LRPPRC NOTCH2 SEZ6L2 MYLK LSM8 SARS2 CCN2 TPM3 NXPE3 EFNA1 YWHAE MAP4 ALDOA FARSA SNX3 RPS2 PTPRA LTA4H UBE2K CCT5 GALNT3 SMC3 COPB1 ACTBL2 KLC1 HDGF TRIP6 INPPL1 RAB2A ACAT1 ACTR2 BLVRB ECPAS UBA3 VPS52 CIT SEC23B SRP9 FARSB NMT1 PSMB5 PPWD1 COL6A1 ZFR SFPQ LXN TUBB3 YWHAZ MCM3 RABEP1 PSMB1 VEGFA C2CD2L TXNDC17 OXCT1 XYLT2 CHAC2 XRCC5 KRT6B IL6 RPS18 HSPA13 CPSF3 CD2AP EFEMP1 CRYZL1 FRAS1 FUS COLGALT1 PCDH20 TARDBP C11orf68 ATP1B3 CRABP2 PRPF4 UBR7 CTSO TNC B4GAT1 PGM3 TPD52 GPAA1 ACTB PSPH HSPH1 ACTN4 ITGA2 TMEM132A SEMA3F HIBCH FXR1 ACBD3 FN1 ADAM17 RPS8 STIP1 HEXB PRPF19 SUMF2 THRAP3 CYCS RCN1 COX17 NME2 PLCB3 AP2M1 PLXND1 SORBS2 GMFB UGGT1 CFL1 TTC13 PGM1 CLIC4 PRSS23 ATP5F1B VPS45 BAG6 SMARCC1 ABR PGM2L1 GRWD1 REXO2 EDF1 TOR1B RPA2 CFAP20 NAPA HDDC3 HCFC1 PLCG1 SNRPD2 SF3B1 TRNT1 GLRX PIN4 MAP1B PPA2 PPIF VASP PRKAR1B JPT1 GABARAPL2 NCKAP1 APOB NELL2 SERPINA1 CDV3 SMPD1 TMOD3 MYO6 AP2S1 CCAR2 LIMA1 PLBD2 NUDC CDK6 PPP1R12A COPS7A RABGGTB TPP1 MRRF CSTF2T RPA3 ARCN1 JAG1 L1CAM EIF3H PDLIM5 GLOD4 KARS1 HSP90AB1 AGRN PLOD2 RPL18 GANAB PRDX2 PSMD11 ZRANB2 ATP2A2 CZIB NCOA5 TAX1BP3 MGAT1 SEMA3C CLTC AARS1 WARS1 MTREX COPS8 LRRFIP1 RPL17 DPYD PDE12 AK1 MYO18A ELP3 DNPH1 PDCD6IP ICOSLG WDR77 THG1L TIGAR SEMA6B CKAP5 XPO5 DYNC2H1 DHX15 HSPA5 PCK2 UBA2 FAHD1 MUC5AC PROS1 AXL ERI3 AP1S1 HNRNPAB DNAJC8 PAPOLA YWHAG KHSRP SERPINH1 TNFRSF21 PEA15 NCDN BUD31 RPSA RPL5 CRYZ UBAP2L MRI1 ANXA6 DCUN1D1 YWHAQ FKBP1A TINAGL1 CUL4A ARHGEF18 NHERF1 PPP4C RPL26 ENOPH1 SLC39A10 NPC1 ABCF2 PPP2R1A G6PD CARM1 EIF3F STAM PDGFD RANBP2 RBM25 MYG1 HNRNPD PDPR IARS2 CTSS CCT6A TBCA AHCTF1 HYI CASP14 MOXD1 MTHFD1L CHCHD4 PTTG1IP DNM1L CHLSN SLTM UXS1 MCTS1 PFDN4 SLIT1 MORF4L1 CST6 HADH CPNE1 LAGE3 MMS19 CCT7 GOT2 RCC2 POGLUT3 TUBB8 NT5E LSM6 ESD EEA1 CPOX SHMT1 ANXA3 LZTFL1 UBE2M GALNT10 TUBB4B RPS21 TOMM22 TXNL1 SMAP1 GEMIN5 AK3 PSMC5 PPP1R7 OAT PSMB7 FABP3 AP3B1 ATP1A1 TPT1 SUPT6H RRAS HUWE1 ARPC2 DCTN2 LZIC PA2G4 LUC7L2 LMNB1 CHMP4B THYN1 CORO1C XRCC6 GDI2 RPL14 PSMD12 NUDCD1 ESYT1 MGAT4B ADAMTS1 GLCE ACYP1 BMP1 LGALS1 IFT25 ADSS2 C1QBP CST1 RBM3 RTRAF MAMDC2 GALNT2 SEMA4C HNRNPA3 C1orf122 RARS1 PEBP1 SEC16A ADSL RAB21 SEC24C HEBP2 DCTN1 NRG1 AP3M1 DLST VCL EIF4H PSMD14 RPL29 WDR48 TXLNA CAST VAC14 OVCA2 ABI1 NRP1 IFIT2 PFN2 NCK1 LASP1 FHIT SF3B3 HARS1 UBE3A STX7 PTGR1 CPVL FGFR1 NELFB ITGAV EBF2 PCDH1 AKAP8 STAT1 GMPR2 RBM4 TUFM CDH1 DAG1 PITPNB IPO4 LRRC47 RHEB GCNT1 RBPJ PSMG4 ELOB ADISSP EFTUD2 RPS27 SNRPF GMDS PLOD3 ACOT7 DHFR DLGAP4 RSL1D1 PLEKHA6 ACOT13 CTNNBL1 ARPP19 STAT3 ALDH7A1 SQSTM1 APEX1 PGM2 FLRT2 ARPC5 PSMD7 NSFL1C CHMP2A NIPSNAP3A YLPM1 TGFB2 HSPBP1 ENO2 COPB2 CLU ST3GAL2 RPS4X PREP PDIA6 TRAPPC3 PLS1 TGFBR3 DHX36 BID ERC1 STK24 RARRES2 SORD ITGB6 NANS LTBP1 RBM8A GDI1 MGAT2 DHX9 PSMB6 MTHFD1 ALYREF GTF2F2 DCPH1 ENAH SERPINB1 SKP1 OGFOD1 MRPL24 IFI30 NUCKS1 RPL23A PTPRK CCN1 ANXA5 CRIP2 OTC KIF27 TKT SERBP1 NEO1 PFDN6 IL6ST BCAT2 GBA1 CTH DERA KPNA4 GLA SNRNP70 AMPD2 TLN1 ARF6 DNMT1 FASTKD3 C1R NPLOC4 PPP1CC NACA UPP1 UBQLN1 HLA-C LDHB RNASE4 RPL31 RPL35A MDH2 LRRC59 NLN AREG HSPA6 SGCE NAA15 PDXK
